Paper: PMC6748033
Gene lists read by software from the paper's tables and supplementary files (Rummagene). Names were converted to human gene symbols, whatever the organism studied; row order is not kept.

Column: v1.xml-Table_1-Human_gene
Genes (44): ANK2 ASIC1 BAD BANF1 CACNA1B CACNA1C CD274 CNR1 DRD1 DRD2 ELMOD1 ELMOD2 ELMOD3 EMD ERN1 GHSR GRIN1 HDAC1 HDAC2 HDAC3 HINT1 HSPA5 IL24 INSIG1 ITPR3 KCNA2 KCNA3 KCNA4 KCNH2 KCNN3 LMNA NTRK2 OPRM1 ORAI1 PDGFRB RAC1 RNF112 RYR2 SCN5A SLC6A3 STAR STIM1 UGT8 VDAC2
